Source: Rummagene, which extracts columns of genes from supplementary tables. Genes are given as human symbols even where the study used another organism, and not in the table's order.

Genes (18): IL7, IL5, CCL5, CCL2, IL2, VEGFA, CXCL10, IL9, CALCA, CXCL9, IL17A, IL4, IL15, LIF, IL13, IL6, IL10, IL3
Column: 1742-2094-9-83.nxml--Unnamed_0
Caption: PND4, and IRSF concentrations were measured in brain homogenates 24 h after injection (PND5)(Table **3**)  Cytokine, chemokine and colony stimulating factor concentrations in postnatal brain homogenatesPro- and anti-inflammatory cytokinesIL-1αIL-1βIL-2IL-3IL-4IL-5IL-6IL-7IL-9IL-12(p40)IL-12(p70)IL-13IL-15IL-17IFN-γTNF-αIL-10LIFChemokinesEotaxinMCP-1MIP-1αMIP-1βRANTESIP-10KCLIXMIGMIP-2Colony stimulating factorsGM-CSFG-CSFM-CSFVEGF

Paper: PMC3413576
